Paper: PMC10932996
Source: Rummagene, which extracts columns of genes from supplementary tables. Genes are given as human symbols even where the study used another organism, and not in the table's order.

Column: fmicb-15-1370417.nxml-Table_2-Protein
Genes (19): ANXA1 B2M C1QC CA5A CD63 CDK5RAP3 DDX5 ELOB ERCC1 FTH1 GCSH PELO PHYH SHFL SMC1A SRSF5 TIMP2 VIM YTHDF2
